Source: Rummagene, which extracts columns of genes from supplementary tables. Genes are given as human symbols even where the study used another organism, and not in the table's order.

Genes (23): GLCE MCTP1 KIAA0825 SCML2 ZMYND11 NR2F1 SEC23A CCL3 GAPDH SPHK1 SLFN12 ARB2A DNMT1 USP34 PPP2CA STK4 POU5F2 PLS3 SKIC3 SLF1 IL11 APAF1 FAM81B
Column: 41420_2021_725_MOESM4_ESM.docx-0-Gene_Symbol
Caption: analyzed with the 2−ΔΔCt method. All the primer sequences are listed in Supplementary Table S**3**  Supplementary Table S3 primer and antibody information

Genes (7): PIWIL1 DNMT1 CCL3 AKT1 GAPDH PIWIL4 PIWIL2
Column: 41420_2021_725_MOESM4_ESM.docx-1-Antibody
Caption: analyzed with the 2−ΔΔCt method. All the primer sequences are listed in Supplementary Table S**3**  Supplementary Table S3 primer and antibody information

Paper: PMC8566597
